Paper: PMC10960846
Gene lists read by software from the paper's tables and supplementary files (Rummagene). Names were converted to human gene symbols, whatever the organism studied; row order is not kept.

Column: 41598_2024_57286_MOESM2_ESM.xlsx-DETAILS-GENE
Genes (46): ARHGEF37 BTBD9 CAMK1D CDH4 CPSF4L CTNND2 DGKB DOCK5 EYA2 FAN1 FHIT FOXN2 GALNT16 GCOM1 HHIPL1 KLHL29 LINGO1 LRMDA LTBP1 MEGF6 METTL9 MLLT3 MYOC MYT1L NOC2L OAS3 OSBPL9 PMF1-BGLAP PPARGC1B PRR5 PTP4A3 QTMAN RAB36 SEL1L2 SEMA5A SGMS1 SLC2A10 SYT2 TAFA5 TMEM132C TNFRSF14 TOX2 TTLL9 UBE2J2 ZDHHC7 ZSWIM5
